Paper: PMC11679986
Source: Rummagene, which extracts columns of genes from supplementary tables. Genes are given as human symbols even where the study used another organism, and not in the table's order.

Column: sensors-24-08044.nxml-Table_4-Cargo
Genes (10): C12orf57, C7, C4A, C3, C9, SUPT20H, C2, C5, PLAC8, C6
